Source: Rummagene, which extracts columns of genes from supplementary tables. Genes are given as human symbols even where the study used another organism, and not in the table's order.

Genes (5): CCL21, KRT19, LYVE1, MCAM, PDPN
Column: fphys-10-01579.nxml--Unnamed_0
Caption: resident cells and thus distinguishing liver lymphatics, especially in mouse models, has been difficult. **Table 1**  Marker distribution that can be used to distinguish lymphatic endothelial cells (LEC) (Iwakiri, 2016; Finlon et al., 2019; Tamburini et al., 2019) from hepatocytes (Dudas et al., 2006; Goto et al., 2017), cholangiocytes (Gaudio et al., 2006; Li et al., 2013; Lua et al., 2014, 2016), liver sinusoidal endothelial cells (LSEC) (Schrage et al., 2008; Ding et al., 2010; Strauss et al., 2017), and portal endothelial cells (PEC) (Schrage et al., 2008) for flow cytometry or immunofluorescencePDPNProx1LYVE-1Vegfr3/Flt4CK19AlbuminCCL21CD146

Paper: PMC6971163
